Paper: PMC10055666
Gene lists read by software from the paper's tables and supplementary files (Rummagene). Names were converted to human gene symbols, whatever the organism studied; row order is not kept.

Column: Table1.csv--Unnamed_1
Caption: Click here for additional data file
Genes (5): FABP4, SOX9, GAPDH, SPP1, COL1A1
